Paper: PMC5727781
Source: Rummagene, which extracts columns of genes from supplementary tables. Genes are given as human symbols even where the study used another organism, and not in the table's order.

Column: 40851_2017_81_MOESM1_ESM.docx-0-Gene_symbol
Genes (80): APC, ATOH1, CDH17, CDH19, CDH2, CDH5, CDH8, CDHR2, CDX4, CEP43, DLL1, DLL4, ELF2, ELF4, FGF12, FGF16, FGF18, FGF19, FGF2, FGF7, FGFR1OP2, FGFRL1, FN1, FOXA3, FZD10, FZD2, FZD4, FZD6, FZD7, FZD9, GADD45GIP1, GATA1, GATA3, GATA4, GATA5, GATA6, HES1, HNF1B, KLF12, KLF13, KLF14, KLF15, KLF2, KLF3, KLF4, KLF6, KRT4, KRT9, LGR4, MMP13, MMP17, MMP19, MMP23B, MSI2, MYBL2, MYC, NEUROD1, NKX2-2, NKX3-2, NOX1, NOX4, PAX6, PDX1, PPARD, PTK2, PTK6, PTK7, RB1, SPDEF, STK11, STK11IP, TGFB1, TGFB1I1, TGFB2, TGFB3, TGFBI, TGFBR2, TGFBR3, TGFBRAP1, VAV1
